Paper: PMC3911779
Gene lists read by software from the paper's tables and supplementary files (Rummagene). Names were converted to human gene symbols, whatever the organism studied; row order is not kept.

Column: v1.xml-Table_1-
Genes (30): AKT1, APC, ATM, BRAF, CDKN2A, EGFR, EPHA3, EPHA5, ERBB3, ERBB4, FGFR1, FGFR2, FGFR4, KDR, KRAS, LRP1B, LTK, MAP2K1, MET, NF1, NRAS, NTRK1, NTRK3, PAK3, PDGFRA, PIK3CA, PTEN, PTPRD, RB1, TP53
